Gene lists read by software from the paper's tables and supplementary files (Rummagene). Names were converted to human gene symbols, whatever the organism studied; row order is not kept.

Genes (202): ZNF565, SNTB1, DNAH10, KCNMB3, GPRC5D, NPB, TRIM16, ADAMTS15, LYRM7, HOXD3, HOXA9, ERRFI1, RAPGEF4, NIPAL1, HCLS1, CUBN, ZSWIM5, XKR4, FBXW12, SPRR2D, ZNF829, GADD45A, MYO16, WDR17, ATP2B3, SHROOM2, TGM4, ARHGAP6, KCNJ14, BRCA2, BOLA2B, SKA1, ISY1-RAB43, KCNK7, NRCAM, DCAF4L1, DIO2, FAM194C, QRFPR, ST6GALNAC3, AKR1B10, KDM4D, LURAP1L, GPM6A, MLC1, SLC27A2, ALOX5AP, CFAP53, PHACTR3, PAK6, TCEA3, ARPP21, FOXA3, PTPDC1, GDF15, SSUH2, CCDC15, RAB43, GCNT2, TFR2, SALL4, LACC1, GPAT2, CGB8, TKTL1, PRELP, SPATA31E1, MILR1, SKIDA1, CD22, ADAMTS4, XYLB, MUC20, CEP128, MICB, HNF4G, FBXW10, SMPD3, RAB3IL1, OLAH, RFTN2, CRLF2, HEY1, IL33R, PCDH15, RPS6KA2, BRINP3, TEX19, NEB, ENOX1, ARAP2, MFSD2A, C5AR1, LY96, FUT9, IL31RA, GRIN3B, AMZ1, LGR6, HOXA3, ESAM, LDAF1, GAGE13, F8A3, LEKR1, AOX1, THAP10, LINGO2, LCN2, XKR6, LMO2, MGST1, SPATA31C1, TSPEAR, EPB41L4B, MYH15, ANKFN1, LY6K, TRIM17, CDH23, TSEN15, DGCR6, SGCG, CCDC73, GDPD1, DPF3, FAM156B, NOXRED1, CNRIP1, CLGN, GALNT13, CBARP, POU2AF1, ARL9, DIS3L, ZNF404, RIPOR3, INHBC, PTAFR, RGS20, VCX, SLC16A7, NMNAT3, ASB14, IGF2BP3, EXPH5, EAF2, BRCA1, ADGRG4, SIGLEC10, NPY4R, VEPH1, OMG, FRAS1, BPIFB4, IL13RA2, ALDH3A1, DHRS3, SPMIP9, CYP7B1, ETS1, CHAC2, MEF2B, SLC39A8, DDIAS, SLC22A1, ESM1, STK32A, CAPN3, DNAAF4, PLEKHA6, PKDREJ, SH3BGR, CELSR1, ZC2HC1C, THSD7A, CATSPER3, SLC48A1, ZNF221, WSCD1, S100A1, CPEB4, FILIP1, KCNT2, ZNF607, ZHX1-C8orf76, IRX4, CD274, DDIT3, CDRT4, RIMS2, SRRM5, SH3BGRL2, TMEM71, ZCWPW1, ZNF433, KCNJ11, CXCL8, MARCO, PPP1R15A, TXNIP, IDH1
Column: 41467_2024_52538_MOESM5_ESM.xlsx-Genes_within_each_Class-Class_3_Genes

Genes (1900): SYT17, FMO3, PCDHB9, MYO18A, RCAN1, RASSF2, CCDC121, ARHGAP4, IGLON5, GDF11, CTXN1, PRR36, PLPP3, ZG16B, TTLL6, ATP1B2, HDX, GPR161, PCDHAC2, LMO1, MYC, RUNX2, RUMY4, VASH1, HCK, SLC5A4, EPN3, ACOXL, CELSR2, MAF, PRLR, FNDC10, SLCO1A2, LRIG3, PLCH1, FAM13C, CDA, MAP3K7CL, BAIAP3, PEX11A, GRIP2, SLC7A10, ANKRD7, MYCL, EPDR1, BTN3A3, FAM178B, MOXD1, WNT7B, CASKIN1, TGM1, PROC, GNG7, OGDHL, SEMA3E, ME3, PIGZ, ALX4, C1QTNF3, C1GALT1C1L, PCDHB5, ARHGAP31, COL9A2, USH1C, CLXN, EPHA5, PCDH17, SPAG17, ETV1, ZCCHC24, C4A, DSC2, SIX5, KDELR3, CDC25C, ARHGEF25, NOTCH4, S100A13, HTRA1, PSD2, ODAPH, TENT5D, DENND6B, SLC9A9, BTG2, FBXO16, SQOR, PDZRN3, MYOF, S1PR1, FOSB, MAGED4B, IER2, CCDC33, ITPKB, SEMA3C, LGI2, KSR2, GRID2IP, CEP295NL, IFI27L1, JPH2, PTCH1, WNT5A, PRPH, STAC2, ADAM28, P2RX6, CGB5, EGLN3, DUSP1, RAB7B, CCDC80, EPB41L4A, TMEM178B, ANO9, L1CAM, VWA5A, SGK1, RTN1, PTGER2, LIF, CBLN2, VWF, KANK2, KREMEN1, MDGA1, PPM1H, DLG2, PHLDA1, IRF6, SLC29A4, PCDHGB7, ZIC3, THBS1, GPR19, MAGEL2, NFIA, C1orf198, CLIC2, MAML2, MOB3B, COL11A1, SYNC, CNNM1, SPEM2, ZNF521, EYA1, CADPS2, GALNT12, PLB1, USH1G, SHISA2, ARL15, NOG, TMEM229B, CARD16, NRN1, PCDHA2, VSTM2L, GPX7, TAFA2, XDH, RAP1GAP, NUDT18, PDGFRL, OR2H2, FIGN, MYO15B, SNCAIP, CDS1, TNFSF15, KCNA1, TSPAN10, TGFBR3, DNAAF3, HOXD11, CA12, HES6, SCNN1D, COL6A1, ACBD7, TLE6, NES, MAP3K8, SETBP1, PIANP, NDN, CIB2, MLXIPL, KRT17, HPSE2, SYNGR1, ANKRD34B, DOK6, SCUBE1, GPC4, HERC3, CDON, ADGRL3, CCDC183, TGFBI, NPAS4, IFI6, TBXA2R, CNTNAP4, NPR1, NSG1, GABRR1, FBXO32, LRRC32, EEIG2, KRT75, MYL5, BMF, CRISPLD2, SEMA3A, FAM117A, ACAN, TRERF1, B3GNT3, DLGAP3, ADGRG1, NLGN1, GALNT16, ADGRF1, SHOX2, HMGCR, TCP10L, SPINK5, MGAT3, DIRAS2, HLA-DQB1, RAB3A, RIMBP3, PCOLCE, LIMD2, CPE, TSPAN33, OSBPL10, PARD6A, DLGAP5, C1QL1, LRRK2, MMP24, SELENBP1, DRAXIN, MEF2C, C2CD4C, SYN1, PDPN, AFF2, SYT3, DTX1, BACH2, ISM2, SLC12A8, PSD, ADAM11, PIEZO2, FRMD5, P2RX7, LY6G6C, MTUS2, KLF2, ZSWIM4, ATOSA, TDRD15, GRAMD1C, ITGB8, ADRA2B, HAPLN3, TBC1D9, HOXC11, HLA-DMA, QPRT, ZNF860, PCDHB14, NGEF, GPR17, APOD, ASIC1, KCNK1, EHHADH, COL15A1, PAQR4, MANBA, CCN2, GAS1, MAGED4, CNIH3, IGF2, DNAH3, ABCA1, CASTOR2, GRAMD2B, SLC25A35, SMPDL3A, PARVG, KIF19, CASTOR1, TM4SF1, PCDH1, IQCN, ANG, FAABTP, PPP2R2B, PCDHA1, KCNIP1, RASAL1, PRRG4, MAP1A, DNAH7, TSPAN13, CD96, RNF39, CRACD, GDF7, LMCD1, RGS9, ADSS1, GPER1, ZC3H12A, GBP1, RNF150, ARC, PRICKLE1, PHOSPHO1, PIK3C2B, OLFML2A, ATP6V0A4, TTLL1, RBM24, RORB, KCNH2, FAM110D, TCAF1, SPOCK3, KLLN, RGMA, FOSL1, WNT5B, RBP1, CHI3L1, ATP2A3, LRRC38, RAB37, SPATA31H1, IFNLR1, ARHGAP24, CAVIN2, LHX1, CARMIL3, CDH8, TVP23C-CDRT4, FAM171A2, MXRA8, SPANXC, ABCA13, SLC25A48, KATNAL1, FAM117B, RTN4R, RAB11FIP4, HNMT, PIERCE2, CYP21A2, GREB1, NRG2, PLEKHG4B, RMI2, WNT9A, PCDHB11, DNAJB5, OLFML3, BEX5, KLC3, PDK3, CTPS2, PCYT1B, SPON2, RASGEF1B, PLA2G7, FLT4, CT47A11, VMAC, TNFAIP6, CDNF, RAB42, TRABD2B, EMP1, TMEM176A, CACNA2D2, STK31, MBNL2, UPB1, SLC7A8, MBP, BHLHE41, TSHZ2, TLR3, LRATD1, NEDD9, S1PR4, XKR5, RIMBP3B, ADAMTS5, DUSP19, SLC5A9, SIK1, SBSPON, MGAT4A, CLEC3B, NUAK1, CD69, RARRES2, RABGAP1L, MAMSTR, COL24A1, GEM, CYGB, SLC10A4, PBX1, TCN1, HCN1, RARG, ARMH1, TDRD5, DNAJC22, IL16, FHIT, PCDHB10, SYT8, COL3A1, EPHX2, HS1BP3, SPTBN4, VXN, CSRNP3, NMU, ATP1B1, POU3F3, ITGB4, SYTL2, ODAD1, GLS2, DES, XIRP1, GARIN2, STARD5, RBM47, GCNT3, NKX2-2, MYB, CCN5, MEGF10, VCAN, NKX2-8, GSG1, BGN, NOTCH3, KLK1, CPA4, ATF3, EBF4, LCTL, RAI2, PDK2, AHNAK2, SYT5, DACT1, GPNMB, TAGLN, TRIM21, FHOD3, TRPM4, GPRC5C, ABCB5, CACNG6, CLSTN3, TMEM256, S100A3, HTRA3, PARP9, CTSF, SERTAD4, HOXA7, CGNL1, LPCAT2, GPRIN3, SBK3, FCGBP, GPR137C, TCEAL1, CEP19, IFIT1, ST8SIA1, DGKK, PCDHA4, ACKR1, TNFRSF14, PCDHGA2, NRP2, SERPING1, DMKN, SORL1, GABRA2, PCDHB16, IDI1, RAG1, PLAC8, ACADS, WNT10A, PCYOX1, XAGE2, ACSM3, NHSL3, CCDC77, C4orf33, H2AC6, NR3C2, RARB, SYNM, EGR3, TRIB2, MYLIP, TNFSF9, JAKMIP2, DENND2A, HECW1, ELMO1, KREMEN2, FOLR1, DLL1, PDE6D, RIGI, GPR132, SHE, RIMBP2, CYS1, SCN4B, TCF4, KRT14, SALL2, SYT12, SPANXD, PPL, NYNRIN, ANKRD6, PDGFB, C2orf72, CADM3, TMEM63C, MYOM3, IL22RA1, MMRN2, SPDEF, CCN4, B4GALNT4, PCDHB8, TRIL, AQP1, MAFF, SLC44A3, CACNG7, EFNA4, NANOS3, CHRM1, S100A6, GFY, OPRK1, LRRC66, SUOX, MAGEH1, TJP3, LAD1, RCAN2, FSTL1, CDK5, APOBEC3D, THSD7B, GGTLC2, CCDC198, BAALC, HAND2, LSP1, SPSB4, JUN, GOLGA6L4, MUC12, SMIM10, GNAO1, OTUB2, ZNF618, ADAMTS7, PSD4, CKMT1B, B3GALT1, SAMD9L, CPNE7, ARHGEF37, TIPARP, LPL, SRF, USP18, FMO4, CDC42EP5, NTRK2, CDCP1, SIX2, KCNA2, TMPRSS5, RNF122, PLXDC2, STARD8, PLEKHA4, SLC8A2, CCDC74A, BEND5, INMT, B4GALNT3, LHX6, PIERCE1, PKIB, SNAI3, PABPC5, CIMAP3, CASP10, SLC12A7, PLA2R1, CCL4, FXYD6, H4C5, FKBP1B, RTL3, COL14A1, NOD2, ENHO, ARHGEF4, MYT1, DUSP2, TGFB3, PTGS2, PLXNA4, FGD4, ZNF362, SLC15A3, RDM1, CLIC3, ACACB, MB, CRB2, CFD, TUBA1A, TLCD2, EGR2, UBA7, NAALAD2, RBM43, OAS1, RNASET2, ERBB3, FAM187A, APLP1, SLC18A3, SLAIN1, SSX2B, CXCL3, TMEM187, DBNDD1, TNNC1, MAN1C1, B4GAT1, SBK1, SMIM14, CSF2, CD200, SELENOP, SARDH, SLC14A1, IFITM2, HAPLN2, ICAM5, GAD2, HEXIM2, OOEP, PCDHA5, JUND, DOC2A, FBXO2, LRRC7, F10, MCF2L, PAOX, PRKCG, CNTFR, GNG2, PROS1, EFCAB7, FGD3, RNF43, SLITRK2, SHROOM3, SPATA2L, CX3CL1, IL11RA, ARSI, NR4A1, TNFSF12, PDE5A, CELF3, KCNA10, HSD17B3, TNS3, KALRN, IGFBP6, PRR29, DNAH2, CABP7, HSD17B7, ATP6V0A1, FAM110C, CHST15, ANXA6, TNNT2, CD93, ZBTB7C, SH2D3C, SSC4D, PCDH9, SYNPO, MXD3, CD109, PPP1R1B, S100A14, CNN1, PTN, PARD6G, PPFIA4, RHOB, SHFL, H2AC19, CRYL1, PDGFRB, ABRA, STRA6, AR, BAHCC1, PPP1R1A, ITIH5, HRCT1, HMCN1, TET1, NR1D1, MPZL3, PDE6A, ADAMTS12, ABCG4, SLCO2A1, SLCO4C1, LIMS4, HTR3A, ANK1, PCDHA11, PRICKLE4, GBGT1, LUM, VAMP8, SOCS3, YPEL2, FNDC4, HHIP, SPAAR, ADAMTSL2, SPRY3, EPHB4, TMEFF1, SPARC, C16orf96, CHRDL1, CYP39A1, SLC67A1, PLCD1, ATXN7L1, PLCXD3, SNX32, CTSO, TOB1, DLEU7, CCIN, APH1B, BICC1, MEGF9, GJB3, PET100, PCDHA6, ENPP5, PKD1L2, C3AR1, H2BC12L, KIF20A, SLC16A12, H2BC12, CACNA1I, PROX1, ADM, NLGN4X, LGI3, CTTNBP2, HSD11B1L, TNRC6B, DIPK1A, NACAD, CCL28, PANK1, SEPTIN4, GFI1B, DDAH2, SCN1B, BEAN1, ZKSCAN3, IL17RD, MAGED1, PCDHGB4, PTCHD4, VPS37D, CCDC177, GP6, SIRT4, RNASE4, NFE2, KCNJ12, TUFT1, ALOX5, SH3TC2, PCDHB15, HBP1, DUSP8, GDPD2, SYT1, RAET1G, KLHL24, KCNN1, CCBE1, TBX5, ADAMTS2, KCNMB4, LLGL2, LYRM9, FBXO36, CLDN7, PDGFRA, ZFP36, BDH2, EGF, HSFX1, DHRS12, MAFA, SULT1A1, SNN, FAM131B, ITIH4, DIXDC1, PDLIM1, CYP24A1, PLXDC1, TMT1A, CXADR, BMP5, SPC24, CBR3, MAOB, DEF6, FLRT3, SYT11, PKHD1, SMIM22, PPP1R3B, AKAP5, ULBP1, BTD, PLIN4, DCHS1, NUDT6, LRRC24, PRR16, DCUN1D3, GIPR, PER1, HOXA13, FAM8A1, DNAI1, ELAVL2, MGMT, SPP1, PAX2, TMEM121, SPTB, GALM, DHDH, FAXDC2, TRO, YPEL3, KIF26B, RAB26, REEP6, CAPSL, CDKN2B, INSL4, GLCCI1, PRRT3, KLF6, TMEM151A, EDN1, PLCE1, PSMB9, GIMAP2, PCDHA7, MYLK, MMP2, OTUD1, MANSC1, H2BC5, CLEC18A, MARCHF2, ATL1, SOX2, ZNF738, PRRT2, CITED2, LRRC4B, ZNF365, HPCAL4, INHBA, TP53TG3D, B3GAT1, CEBPD, PCSK2, NME4, OPRL1, CISH, PADI1, SEMA3G, SOCS1, FZD4, ZMYND15, FLVCR2, CDC42BPG, IFIT3, DPYSL2, MMP13, TOX, KCNJ15, ASTN2, GH1, CLDN4, FZD2, MYO15A, RTN2, TIGD3, GSN, ABCB9, MYADM, PGM2L1, NOVA2, TCP11L2, ANGPTL2, ADAMTS1, NKX2-1, REEP2, GPC3, KCTD8, TMCC2, KRT222, CPAMD8, SLFN13, FAT3, ERV3-1, TSPAN11, NDRG2, ASCL1, C4B, PBXIP1, CROT, IQGAP2, CDKN2D, BCAM, CCL3, LRRN1, COL28A1, LOXL1, FAM222A, NUDT7, TNF, KBTBD7, PLEKHG1, GAS6, GPR4, CHRD, CYP27C1, TTC9, PMEPA1, IDUA, ANO2, MLLT3, KLHL26, CTSV, STON1, SYTL5, SHC3, SMOC1, ROR1, MYL2, SLC22A17, JUNB, CDH12, PROCA1, OLFML2B, HS6ST2, USP51, PLD5, SOX4, NYAP2, TFF2, ANKRD1, RND2, SPRY2, ALDOC, WFS1, LIMS2, RNASEL, TP53TG3, CENPI, PDE1B, ST3GAL5, EPPK1, FRMD1, ENC1, LMX1B, NR4A2, EDA, GPR45, MPIG6B, MUC3A, FSTL4, ZDHHC11B, SCN3A, ARID5A, PCDHB12, CLEC2B, R3HDML, KLK10, TNFAIP3, CCDC85A, ITGA2B, NOVA1, H2AC11, SNX22, GALNT5, CCDC28B, PTGIS, SLITRK4, TRPA1, TPRG1, LRRC17, EFEMP1, TMEM139, CCDC71L, ACTC1, EPHA1, CYP2U1, IGSF11, NUAK2, AMPH, TENM4, DGKG, ZC3HAV1, TUBB4A, KLHL30, TTPA, HEPHL1, GOLGA8R, FRAT1, SOX17, C14orf93, THRA, HVCN1, WEE1, CNTN1, SLC40A1, PCDHGB6, PCDHA12, TCEAL2, SHOC1, ELFN2, RHBDL3, HSPA1A, EFNB3, ATF7IP, STOX2, TEK, EVA1C, DPPA2, SUMF1, TMEM59L, RIBC1, TSPAN1, TINAGL1, ANKRD24, CYP2S1, PCDHGC3, TDRD6, RBM20, FAXC, INSR, CFAP43, VAT1L, ASIC4, SLC9A3, FZD1, SGSM1, KLHDC8A, CREB3L4, TRIM54, IRX5, MMP23B, GAD1, GPR146, SYNPO2L, CPED1, TMEM100, NOX4, KCNJ8, HPX, ZNF547, CLIP3, EFCC1, SFRP4, PLSCR4, HMGN5, MBLAC1, CMBL, FIGNL2, NELL2, CLVS2, TENM1, CNIH2, SCN2B, C14orf132, AOC1, CCL3L3, PODNL1, CXXC5, TTYH1, RFPL4A, BHLHE40, MAGED2, LYPD8, PDE4B, THY1, CARD6, IFIT2, TRPM8, SMIM10L2B, DRC10, SLC34A3, COL22A1, CDHR3, PLP1, USP2, TMEM130, MIDEAS, PRAG1, WDR72, CCDC180, LDLRAD4, JAKMIP3, IER3, HES7, ATP2B4, MSMO1, SLN, DTNA, HID1, SH3BGRL, TMEM86A, SOX18, KIAA0319, SAT1, CNTN3, TIMP2, NPPB, ID4, TMEM52, LNP1, PLEKHA7, C11orf71, PLAT, FAP, MATN2, H2BC21, C6orf15, FADS2, CSRNP1, CALHM5, SOX9, LCN12, KLRG2, TMOD2, MT1X, CDK5R2, NGFR, CRISPLD1, ORAI3, SPTBN5, FZD9, NINJ2, DHRSX, CD180, NXF2, GPRC5A, ITPRIP, LZTS1, NFKBIZ, FAM43B, GRK5, F2R, ZSCAN31, FOXS1, PCDHGB1, TRIM6, ARHGEF33, TPM1, CLSTN2, TBC1D10C, CA11, COL26A1, CRYAB, TMEM102, IGFBP7, ACSS3, BCL6, ASTL, TPPP, PTP4A3, HOXB13, BICDL2, NIPSNAP1, SLC18A2, PELI2, PECR, YPEL1, PRICKLE2, FAM133A, ADD2, CSGALNACT1, PCDHGA3, ABCA8, C16orf86, LAG3, AARD, GRIK4, STARD4, RHOJ, TESK2, TSKS, XXYLT1, GMFG, TRIQK, SLC38A4, ZNF254, PIP5KL1, SPIRE2, SNAI1, FAM181B, OSR1, DCHS2, FOXO6, KLK13, GUCY1A2, RASSF5, HERC6, BANK1, TRIM29, HOXD1, TCAP, LPIN3, ITGA11, HSPB1, MTURN, SEMA6C, GLUL, CABLES2, FNDC5, DUSP15, GATA2, LBH, ANKRD2, PGF, MS4A15, FBLN5, HOXD10, HMGCLL1, S1PR3, LOC102724197, F3, GRIN2D, CD4, LRRC45, CLEC18B, NFKBIA, BMP4, CBX8, SLC26A1, TENT5B, ENPP2, FKBP7, EGR1, SULF1, TCP11X2, SOST, PRXL2A, LDLR, BIRC7, HOATZ, CNFN, GRID2, FAM43A, NDRG4, CHRM3, HSD17B14, ALPP, FREM2, ANK3, OSBPL1A, RNASE1, LGR4, CD1D, SMAD6, CCL24, ADRA1B, TUBB3, SKOR1, PCDHB2, LEMD1, LYPD6, SYNGR3, KRT86, PCDHGA4, NCAM2, CCDC146, RGCC, XCL1, EDIL3, CFH, ATP8B3, PRR5-ARHGAP8, APOE, HGFAC, PCDHA10, GREM2, SLC2A3, S1PR5, GADD45B, MAP2K6, PSG5, SCUBE3, PCDHGA10, NPY1R, L3MBTL3, MN1, LRRC56, TMEM176B, SPANXN3, HSPB2, ACSF2, PTGES3L, PCDHGB2, PDE6B, TSC22D1, TBX10, RPL17-C18orf32, MIMS2, MYL4, ZNF157, STPG4, PLPP7, NPTXR, C5orf46, GNGT1, CDH6, TSPAN2, CD70, PMEL, LIAT1, LTBP3, DBP, ARL14, CHST6, PIK3IP1, C1QTNF2, FBXO24, SOX6, WNT7A, PCDH18, SGCA, IFI27L2, SMIM10L2A, HTR2A, CARNS1, SLC30A8, SNX29, TCAF2, CRYZ, DDR1, NLRP11, BTN3A1, GAB1, BRME1, LMNTD2, PRR19, PEG10, IFI44, MINDY1, ADRB2, SLC17A7, VWA5B2, SAMD11, TCF7L1, SLIT1, ACKR3, MGAM2, EMID1, TMEM200B, DNALI1, KLHDC7A, ITGAX, SECTM1, GYG2, ST6GAL1, RENBP, LHX9, MAP1LC3C, SEPTIN3, ADD3, SNAP91, KRT5, COL4A5, MAGEE1, MYLK2, PTPRE, ARB2A, RCAN3, TNS2, RAB27B, SCEL, STUM, MR1, TRIB1, TMT1B, HAPLN1, ZNF423, ZNF846, TLR4, VASN, NR4A3, INSIG1, ZNF608, SSPN, CCNG2, POU6F2, FRMPD1, IFI30, DNAJB4, H2BC11, FBLN7, ADORA1, GPR3, AGBL4, APAF1, GRB7, NXPH2, TMEM52B, SBK2, GAL3ST4, AK9, CLEC18C, LMOD1, PPP1R10, FCGRT, EFHC2, MFAP5, NKD1, FBXO33, TTBK1, HMGCS1, PHEX, LRRN4, HMCN2, RFPL4AL1, COL1A1, HMGN3, COL18A1, PIK3R3, KIAA1210, IQUB, NANOS1, H1-2, RASGRP4, CXXC4, TMPRSS3, CPA5, MSX2, TREH, ABAT, FAM20C, DUSP5, PACSIN1, ZNF138, IFNGR2, IGFL2, TNFAIP8, NRXN3, CBLN3, SLC5A12, RAB40B, SLC22A23, FAM167B, HS3ST3B1, TBX3, TEF, HSPA1B, COL8A2, ITPRID1, ADAMTS20, METTL25, ARL4C, ARMH4, ATOH8, LRRC15, SLC2A10, SLC26A9, H4C9, ABCB4, PVRIG, NATD1, ADAMTS10, SEPTIN1, KCNN2, TGFB2, KCNF1, HTR2C, SEMA6B, KCNG3, C1R, IRS1, LMTK3, ADGRB3, CCL26, LMF1, SCNN1A, NPAS1, TXNDC16, LAMA5, SLC17A5, ARID5B, ISLR, FOLH1, CACNA1G, PER2, BTN3A2, PDK4, FOS, TRPS1, PLA2G4A, VASH2, SORT1, MMP15, ID2, COL4A6, PRAME, SLC46A3, PMP22, NCAM1, NYAP1, COL4A4, NOXA1, SP8, PPARGC1A, ROGDI, CCN1, ST14, TIMP3, RUNDC3A, TPO, LRRTM4, NR2F1, ZNF223, SFRP1, AFAP1L2, NAP1L3, EDN2, SLC16A2, ASB9, GPR162, HLA-F, ZNF680, BAZ2B, SLC52A3, CFHR3, APOBEC3F, CPZ, CCDC88B, TOX3, PURG, GPR37, FGFR3, CTHRC1, IGFBP5, SLC49A3, KCNK13, ENTPD8, PRB3, KLF12, ZXDA, ARRB1, FANK1, ROR2, TMEM74, CASP6, JUP, MMP14, PRRT1, COL8A1, BRINP1, CPQ, PSAPL1, PAX7, AGAP2, APOL3, C1S, HES1, PRSS27, GAGE12C, HDAC5, FAM111B, ARHGAP39, CSRP3, ATP7B, ABCA7, RASSF6, PCDHB7, DRD1, PLAC1, NREP, ABCC6, PAGE2B, SYK, GASK1B, SFMBT2, CXCL14, F13A1, MT1F, E2F2, JAG2, PDZD2, PDE1C, RASSF9, KLHL13, SCN2A, MGST2, LTB, SNCG, SCD5, IQANK1, SLC45A1, CYYR1, NFATC2, PCDHGC5, ABLIM2, SERTAD1, PCSK4, DEPTOR, EHD2, EFNA1, GPX3, EN1, CNPY4, PSG9, GSTM4, LYPD1, CSDC2, TIPE3, CFB, BEX3, GPRC5B, F2RL2, RBMS3, ANXA8, PAEP, PCDHA3, IFFO2, ANKRD37, BTN2A2, ITGB3, RAB17, NTF3, TP53INP2, TMEM255A, TRAPPC2B, KLF9, AMOT, GPR153, EPHA4, SEMA3B, UACA, RAPGEF5, NOCT, GP1BB, PTHLH, SLC2A12, CREG2, FAM227B, DACH1, PPM1N, SDC2, IFITM10, LGR5, DACT3, GHR, ARMCX1, EPHB3, STMN3, STING1, ANKS1B, TENT5C, DYNLT2B, NKAIN4, GLMP, BPGM, IKZF2, PCDHB13, CDH15, FMNL2, PKNOX2, TTC39A, PCDHGA6, CD9, AKR1C3, SULF2, SOX5, EGR4, NPFFR1, PHYHIP, PAMR1, GXYLT2, BTBD8, TMEM14A, CDO1, DCAF12L2, WLS, AKAP3, PINK1, GLRX, GJC2, EPHB6, SORBS2, MGST3, PLEKHB1, MXD4, ANO7, MAN1A1, CDKN2C, NPC2, KIAA1755, HOXC4, COL4A3, IGSF10, RGS16, LTBP1, CTNNBIP1, RECK, SPACDR, FRMD4B, SERPINE1, SHC2, CD34, SUSD2, KLF5, RASA4B, C3, REEP1, S100A4, CCL2, CRACDL, ZNF114, SMO, CHDH, NTN3, HR, EBF1, THBS4, LDLRAD2, PIM1, NAP1L2, SNCB, FRMPD4, LPAR5, OASL, ZNF469, UPK1A, DMBT1, CLIC5, SLC16A11, TP53INP1, WFDC3, GBP2, KIRREL2, FST, PLAU, DAPK1, UBE2L6, SAMD9, APOL1, TMSB15A, PWWP3B, TAMALIN, SESN3, SEMA3D, SLC1A1, PDGFD, SPATA12, FBXL7, DMRTA1, LOXL4, STYK1, KRT6B, GALNT15, CAPN6, BCL2L11, HSPA1L, NRTN, SLC2A14, GLB1L2, PNCK, ERBB2, FBXL20, ZNF467, KRTAP2-3, RUNX3, SLC52A1, RND3, TCEAL9, GPR20, ABLIM1, ID1, PRUNE2, CNTNAP2, ZNF385B, GRAP2, TMSB4X, MAPT, CAV1, HEG1, KBTBD3, TREX1, PRDM1, PKIA, SLC38A3, DEPP1, RASSF4, LRRIQ1, PDZD7, PNRC1, PER3, PPP1R16B, C11orf96, RIMS3, TMEM37, RHOBTB1, THPO, CDKN1C, ABTB1, HLA-DPA1, TNS4, YPEL4, SEMA3F, SCARA3, EXTL1, DEUP1, PADI3, TNFRSF11B, CYTL1, ACTBL2, FER1L6, TRIM6-TRIM34, GM2A, EFNA2, HBE1, PALM
Column: 41467_2024_52538_MOESM5_ESM.xlsx-Genes_within_each_Class-Class_4_Genes

Genes (94): HERPUD1, UNC5B, TRIB3, IZUMO1, GPT2, ASNS, PHGDH, GOT1, CHRNA9, TSLP, ANKRD11, TM6SF1, FGF21, SCEL, TMEM71, CCND2, FIBIN, WARS1, GDAP1L1, PRKCE, MILR1, SLC22A15, GABRG1, CYP24A1, OLAH, ANGPT4, CGB8, SMPDL3B, ANKFN1, SLC1A4, MXD1, PSPH, NUPR1, ADM2, PID1, SESN2, DDIT4, KLHDC7B, CBX4, FAM43A, HSPA5, ETV5, MOCOS, SPRR2D, XBP1, DNASE2, XKR8, PSAT1, TRIM25, SLFN5, ANK2, FUT1, SLC7A11, RAB39B, NES, GDF15, LAMP3, SLC6A9, SPNS3, JDP2, IDH1, FKBP9, PTPRD, ECM2, BEST1, DUX4, CALCB, ESRP1, GTPBP2, CTH, CARS1, BLTP3A, APOL6, CSTA, SLFNL1, STK32A, EPAS1, RGS3, SPX, VIP, B3GALT5, MKX, TSC22D3, INHBE, BEX2, DHRS3, STC2, PCK2, RDH12, VLDLR, ALDH1L2, ARHGEF2, AKNA, KIF21B
Column: 41467_2024_52538_MOESM6_ESM.xlsx-ATF4_Dependent_Genes-Gene_name

Genes (87): CRLS1, ASNS, NOP14, CDKN1A, CHAC1, LARS1, MTHFD1L, ATF6, SLC6A9, TGIF1, GTPBP2, PFKP, SLC7A11, SCPEP1, RARS1, HMOX1, IFRD1, TARS1, GLCE, ATF3, ATF5, PPP1R15A, SLC25A33, PHGDH, MDFIC, GNPNAT1, ALDH1L2, SLC1A5, YARS1, CLN8, IARS1, GHITM, TBC1D31, PHF10, GOT1, PAQR3, PYCR1, BLTP3A, HERPUD1, NIBAN1, GDF15, HSPA9, NARS1, ERO1A, PCK2, UBR2, STEAP1, SLC7A5, HAX1, NFIL3, SIAH2, EIF3C, EIF2S2, SLC1A4, DERL1, PSPH, NUPR1, XPOT, LONP1, SLC3A2, CIART, EIF4EBP1, DDIT3, ADM2, RHBDD1, GPT2, PVR, AARS1, GADD45A, CYB5R1, DDIT4, TRIB3, KRTCAP2, CEBPB, ARHGEF2, CLIC4, LEPROTL1, MTHFD2, CTH, FADS3, ALDH18A1, MTBP, VEGFA, SHMT2, TCEA1, SESN2, NFE2L1
Column: 41467_2024_52538_MOESM10_ESM.xlsx-Supp_Figure_12e-Supp_Figure_S12e_log2FC_U2OS_Dmr-PERK_-_dim_-_DGAT_inhibitors

Paper: PMC11436933 (part 2 of 2)
